Gene lists read by software from the paper's tables and supplementary files (Rummagene). Names were converted to human gene symbols, whatever the organism studied; row order is not kept.

Genes (17): ELK1, KRAS, AQP8, PKM, HPRT1, NUMB, ATP2B4, GAPDH, CTTN, NCOR2, SLK, PTBP1, TPM1, RAC1, CLSTN1, MYC, ETS1
Column: supp_gr.193169.115_Supplemental_Material.docx-0-Gene
Caption: Supplemental Material

Genes (5): ELK1, E2F1, ESR1, EGR1, TFAP2A
Column: supp_gr.193169.115_Supplemental_Material.docx-1-Network_origin
Caption: Supplemental Material

Paper: PMC4817777
